Paper: PMC6218985
Gene lists read by software from the paper's tables and supplementary files (Rummagene). Names were converted to human gene symbols, whatever the organism studied; row order is not kept.

Column: 12920_2018_425_MOESM5_ESM.xlsx-Sheet1-Hyper-methylation
Caption: were significantly associated with genome-wide methylation changes within each cancer type (gene i with pi,k<0.0**5**)  Table S4. CDGs associated with significant genome-wide methylation changes in one cancer type. Hyper-methylation is defined as CDGs with pi,k <0.05 and the number of hyper-methylated sites is larger than the number of hypo-methylated sites (\documentclass[12pt]{minimal} \usepackage{amsmath} \usepackage{wasysym} \usepackage{amsfonts} \usepackage{amssymb} \usepackage{amsbsy} \usepackage{mathrsfs} \usepackage{upgreek} \setlength{\oddsidemargin}{-69pt} \begin{document}$$ \left|\ {S}_{i,k}^{+}\right|>\left|\ {S}_{i,k}^{-}\right| $$\end{document}Si,k+>Si,k−). Hypo-methylation is defined as CDGs with pi,k <0.05 and the number of hyper-methylated sites is smaller than the number of hypo-methylated sites (\documentclass[12pt]{minimal} \usepackage{amsmath} \usepackage{wasysym} \usepackage{amsfonts} \usepackage{amssymb} \usepackage{amsbsy} \usepackage{mathrsfs} \usepackage{upgreek} \setlength{\oddsidemargin}{-69pt} \begin{document}$$ \left|\ {S}_{i,k}^{+}\right|\le \left|\ {S}_{i,k}^{-}\right| $$\end{document}Si,k+≤Si,k−). (XLSX 11 kb)
Genes (7): IDH1, PTEN, RB1, BAP1, SETD2, CSGALNACT2, NRAS

Column: 12920_2018_425_MOESM7_ESM.xlsx-Sheet1-Wilde-type_stratum
Caption: (Additional file 6: Figure S1), which are known to lead to hyper-methylation in LGG [15–1**7**]  Table S5. Results from stratified analysis for the rest of the 15 cancer types (other than LGG) whose genome-wide methylation patterns were affected by one of the identified 32 major MDGs. (XLSX 10 kb)
Genes (11): KIT, CTNNB1, STK11, KMT2D, TP53, NF1, NRAS, HRAS, ARID1A, SMARCA4, RB1
